Paper: PMC9454303
Gene lists read by software from the paper's tables and supplementary files (Rummagene). Names were converted to human gene symbols, whatever the organism studied; row order is not kept.

Column: fimmu-13-875593.nxml--Name
Caption: analysis. The potential major hub gene was identified as SMAD3 ( Figure 3C and **Table 3**)  Top 10 STRING interactions of genes screened by the MCC methodSMAD3CTNNB1TGFB1RHOASMURF2SMURF1BMP2SERPINE1THBS1ENG
Genes (10): BMP2, CTNNB1, ENG, RHOA, SERPINE1, SMAD3, SMURF1, SMURF2, TGFB1, THBS1
